Paper: PMC8122378
Gene lists read by software from the paper's tables and supplementary files (Rummagene). Names were converted to human gene symbols, whatever the organism studied; row order is not kept.

Column: HEP4-5-865-s001.docx-0-Antibody
Caption: and experimental protocols of in vitro experiments and flow cytometry are provided in the **Supporting Information**  Supplementary Material  Click here for additional data file
Genes (18): LAMP1, TNFSF10, SELL, IL2, CD44, CXCR3, CD8A, VCAM1, ICAM1, CD40, CD69, ITGA1, PTPRC, CD274, MCAM, CD86, CD80, CD4
